Paper: PMC13612410
Source: Rummagene, which extracts columns of genes from supplementary tables. Genes are given as human symbols even where the study used another organism, and not in the table's order.

Column: v1.xml-Table_4-Unnamed_1
Genes (8): ALS2 AP4S1 CNBP DAB1 FGF14 PRKN RARS2 STXBP2

Column: 41531_2026_1585_MOESM1_ESM.docx-0-Gene
Genes (559): AARS1 AARS2 ABCB7 ABCD1 ABHD12 ACAT1 ACOX1 ADAR ADCY5 ADPRS AFG3L2 AIMP1 AIMP2 ALDH18A1 ALDH3A2 ALS2 ANG ANO10 ANO3 AOPEP AP1M1 AP4B1 AP4E1 AP4M1 AP4S1 AP5Z1 APOE APP APTX AR ARSA ARX ASPA ASXL3 ATCAY ATG14 ATL1 ATM ATN1 ATP13A2 ATP1A2 ATP1A3 ATP6AP2 ATP7B ATP8A2 ATXN1 ATXN10 ATXN2 ATXN3 ATXN7 B4GALNT1 BAG3 BCAP31 BEAN1 BICD2 BIN3 BOLA3 BRIP1 BSCL2 BST1 C19orf12 C5orf24 C9orf72 CA2 CA8 CAB39L CACNA1A CACNA1G CACNB4 CAMK2D CAMTA1 CAPN1 CAPRIN2 CARS2 CCDC88C CCN3 CD19 CHCHD10 CHCHD2 CHD9 CHMP2B CHRNB1 CIZ1 CLCN2 CLCN3 CLN3 CLN5 CLN6 CLN8 CNBP COA7 COA8 COASY COL4A1 COL4A2 COL6A3 COLGALT1 COQ8A COX10 COX15 COX20 COX6B1 CP CPT1C CRHR1 CRLS1 CRY2 CSF1R CSTB CTBP1 CTC1 CTSA CTSB CTSD CTSF CWF19L1 CYP27A1 CYP2U1 CYP7B1 DAB1 DARS1 DARS2 DCAF17 DCTN1 DDC DDHD1 DDHD2 DLG2 DMPK DNAH17 DNAJC12 DNAJC13 DNAJC5 DNAJC6 DNMT1 DSTYK DYRK1A E2F1 EARS2 EIF2AK2 EIF2B1 EIF2B2 EIF2B3 EIF2B4 EIF2B5 EIF4A2 EIF4G1 ELOVL4 ELOVL5 ELOVL7 EMC1 EP300 EPM2A EPRS1 ERCC6 ERCC8 ERLIN1 ERLIN2 FA2H FAM171A2 FAM47E FAM47E-STBD1 FARS2 FASN FBRSL1 FBXO7 FCGR2A FGF14 FGF20 FIG4 FKRP FKTN FLVCR1 FMR1 FOLR1 FOXC1 FOXRED1 FRRS1L FTL FUCA1 FUS FXN FYN GAK GALC GAN GBA1 GBA2 GBE1 GBF1 GCDH GCH1 GEMIN4 GFAP GFM1 GIGYF2 GIPC1 GJC2 GLA GLB1 GLDC GLRX5 GMPPB GNAL GNAO1 GNB1 GOSR2 GPNMB GRID2 GRM1 GRN HEPACAM HEXA HEXB HIKESHI HIP1R HLA-DRB5 HNRNPA1 HPCA HPRT1 HSD17B4 HSPD1 HTRA1 HTRA2 HTT HYCC1 IBA57 IDS IFIH1 IGSF9B INPP5F IP6K2 IRF2BPL ISCA1 ISCA2 ITGA8 ITM2B ITPKB ITPR1 JAM2 JPH3 KARS1 KCNA1 KCNC3 KCND3 KCNIP3 KCNJ10 KCNMA1 KCNN2 KCNS3 KCNT1 KCTD17 KCTD7 KIDINS220 KIF1A KIF1C KIF5A KMT2B KPNA1 KRTCAP2 L1CAM L2HGDH LAMA2 LARGE1 LCORL LGALS3 LINC02210-CRHR1 LIPT2 LMBRD1 LMNB1 LRP10 LRP12 LRPPRC LRRK2 LYRM7 MAG MAP4K4 MAPT MARCHF6 MARS2 MATR3 MBNL2 MCCC1 MCOLN1 MECR MED12L MEX3C MFSD8 MIPOL1 MLC1 MMUT MPI MPV17 MRE11 MRPL43 MRPS34 MTFMT MTHFS MTRFR MTTP MUC1 MYORG NACC1 NARS2 NAXE NDUFS1 NDUFV1 NEU1 NFU1 NIPA1 NKX2-1 NKX6-2 NOD2 NOP56 NOTCH2NLC NOTCH3 NPC1 NPC2 NR4A2 NT5C2 NUBPL NUCKS1 NUTM2B OCLN OPA3 OPTN PABPN1 PAM PANK2 PARK7 PC PCCA PCCB PDE10A PDE8B PDGFB PDGFRB PDHA1 PDYN PET100 PEX1 PEX10 PEX11B PEX12 PEX13 PEX14 PEX16 PEX19 PEX2 PEX26 PEX3 PEX5 PEX6 PEX7 PFN1 PHGDH PHYH PINK1 PLA2G6 PLAA PLEKHG2 PLP1 PMPCA PMPCB PMVK PNKD PNKP PNPLA6 POLG POLG2 POLR1C POLR3A POLR3B POLR3K POMGNT1 POMT1 POMT2 PPP2R2B PPT1 PRICKLE1 PRKCG PRKN PRKRA PRNP PRRT2 PSAP PSAT1 PSEN1 PSEN2 PTPN1 PTRHD1 PTS PUM1 PYCR2 QARS1 QDPR RAB11B RAB12 RAB29 RAB32 RAB39B RAPGEF2 RARS1 RARS2 REEP1 REEP2 RETREG3 RFC1 RHOT1 RIC3 RIMS1 RIT2 RNASEH2A RNASEH2B RNASEH2C RNASET2 RNF141 RNF170 RNF216 RPS12 RPS6KL1 RTN2 SACS SAMD12 SAMHD1 SATB1 SCAF11 SCARB2 SCN1A SCN2A SCN8A SCP2 SCYL1 SDHA SDHAF1 SETD1A SETX SGCE SH3GL2 SIGMAR1 SIL1 SIPA1L2 SLC16A2 SLC17A5 SLC19A3 SLC1A3 SLC1A4 SLC20A2 SLC25A12 SLC2A1 SLC30A10 SLC33A1 SLC39A14 SLC6A3 SNCA SNCAIP SNX14 SOD1 SOX10 SPART SPAST SPG11 SPG21 SPG7 SPPL2B SPR SPTAN1 SPTBN2 SPTSSB SQSTM1 STARD7 STK39 STN1 STUB1 SUCLA2 SUMF1 SURF1 SYNE1 SYNJ1 SYT17 TACO1 TAF1 TARDBP TARS2 TBCD TBCK TBK1 TBP TDP1 TDP2 TECPR2 TFAM TFG TGFB1 TGM6 TH THAP1 TIMM8A TMEM106B TMEM163 TMEM175 TMEM230 TMEM240 TNRC6A TOR1A TPP1 TRAPPC12 TRAPPC6B TRAPPC9 TREM2 TREX1 TRIM40 TTBK2 TTC19 TTPA TUBA4A TUBB4A TUFM TWNK TYMP TYROBP UBAP1 UBAP2 UBQLN2 UBTF UCHL1 UFC1 UFM1 UQCRC1 VAC14 VAMP1 VAMP4 VAPB VARS1 VARS2 VCP VLDLR VPS11 VPS13A VPS13C VPS13D VPS16 VPS35 VWA1 WARS2 WASHC5 WDR45 WDR45B WDR81 WFS1 WNT3 WWOX XK XPR1 XRCC1 ZFHX3 ZFYVE26 ZFYVE27 ZNHIT3

Column: 41531_2026_1585_MOESM1_ESM.docx-2-Gene
Genes (5): ALS2 AP4S1 CNBP RARS2 STXBP2
